Gene lists read by software from the paper's tables and supplementary files (Rummagene). Names were converted to human gene symbols, whatever the organism studied; row order is not kept.

Genes (47): FAXDC2, MT-ND6, GP9, C16orf95, PF4, GP1BB, GNG11, RGS18, MAP3K7CL, MT-ND4, HBA1, XRRA1, NRGN, MPIG6B, ACTB, CMTM5, MT-ND5, MT-CYB, HBB, MT-ATP6, ACRBP, TMSB4X, MT-CO1, SACK1A, SH3BGRL3, SPARC, CLU, ITGA2B, F2R, TAGLN2, PPBP, MT-ND1, S100A13, PDZK1IP1, CLDN5, MT-ND2, MT-ND3, SDC2, CAVIN2, HBA2, HBG2, TUBB1, MT-CO3, IL1RN, MT-CO2, H2AC6, DHFR
Column: media-1.xlsx-Table_S3-pbmc_1k_v3_human
Caption: from the pseudo-bulk model, we identified the genes that demonstrated overdispersion in empty droplets (**Table S3**)

Genes (51): CDNF, NCOA4, IDH3A, MT-CO2, SAMD14, TECPR2, MT-ND4, SLC35D1, HEATR5A, MT-ATP6, CMTM5, PF4, NRGN, CAVIN2, MT-CO1, TTC27, H2AC6, H2BC3, F13A1, SH3BGRL3, ZNF34, GNG11, MT-CYB, NLRC5, MT-ND2, TMSB4X, PTCRA, ACRBP, RAD23B, FBLN5, ZNF837, RNF227, RGS18, NT5C3A, ACTB, OST4, WDR53, PPBP, ZNF783, TSC22D1, HBB, GP1BB, HBA2, ZNF844, CLU, FTH1, MT-ND3, MT-CO3, TREML1, MAP3K7CL, LCN2
Column: media-1.xlsx-Table_S3-PBMC_1k_v2_human_replicate_of_v3
Caption: from the pseudo-bulk model, we identified the genes that demonstrated overdispersion in empty droplets (**Table S3**)

Paper: PMC10245677
